Paper: PMC6682003
Source: Rummagene, which extracts columns of genes from supplementary tables. Genes are given as human symbols even where the study used another organism, and not in the table's order.

Column: ao9b00162.nxml--protein_name
Caption: we compiled a list of all available high-resolution crystal structures of human DNA glycosylases (**Table 1**)  List of Analyzed Crystal Structures of Human DNA GlycosylasesaMBD4MPGMUTYHNEIL1NEIL3OGG1TDGUNGMTH1PTP1B
Genes (10): NEIL3, MUTYH, PTPN1, OGG1, UNG, MPG, TDG, MBD4, NUDT1, NEIL1
